Paper: PMC9366759
Gene lists read by software from the paper's tables and supplementary files (Rummagene). Names were converted to human gene symbols, whatever the organism studied; row order is not kept.

Column: 41467_2022_31835_MOESM12_ESM.xlsx-Fig_S2-Unnamed_1
Genes (7): GAPDH, HSP90B1, JUN, SKIL, SMAD6, TMEM59L, TUBB6

Column: 41467_2022_31835_MOESM7_ESM.xlsx-ER-gene; 41467_2022_31835_MOESM7_ESM.xlsx-ER-gene_symbol; 41467_2022_31835_MOESM7_ESM.xlsx-Cyt-gene; 41467_2022_31835_MOESM7_ESM.xlsx-Cyt-gene_symbol
Caption: While we did not detect ALKBH8 mRNA in HEK293T cells, TRM9b/TRM9L/KIAA1**4**  Supplementary Data 4
Genes (22): ALKBH1, ALKBH8, CIAO1, CTU1, CTU2, ELP1, ELP2, ELP3, ELP4, ELP5, ELP6, FTSJ1, ISCU, MOCS3, MPST, NFS1, NUBP1, SERGEF, THADA, TRMT9B, URM1, WDR6
